Paper: PMC8828851
Gene lists read by software from the paper's tables and supplementary files (Rummagene). Names were converted to human gene symbols, whatever the organism studied; row order is not kept.

Column: 41598_2022_6352_MOESM3_ESM.xlsx-0_1μM_NNK_vs_0_1_DMSO-Unnamed_2
Caption: genes (168 up-regulated and 250 down-regulated genes) in 0.1 μM NNK-exposed group (Supplementary Table **S2**)  Supplementary Information 3
Genes (368): AARSD1, ABRACL, ACADSB, ACER3, ACSL1, ACTR1A, ACVR1B, ADGRG6, AGO1, AGPAT5, AHCYL1, AHNAK, AIF1L, AKR1B10, AKT1S1, ALCAM, ALDH1A3, ALDH3A1, ALDH3A2, ALOX15B, AMACR, AMIGO3, AMMECR1L, ANGPTL4, ANKMY2, ANKRD12, ANKRD34A, AP3M2, APOBEC3B, APOC3, ARPC4-TTLL3, ARPIN-AP3S2, BBC3, BCL2L2, BCL2L2-PABPN1, BDP1, BET1, BHLHE41, BIVM-ERCC5, BRD3OS, BTN3A2, C3, C7orf25, CAB39, CACNA2D3, CAMK1D, CASP1, CBR1, CCDC137, CCDC88A, CCNT2, CD59, CD68, CDC42SE2, CDCP1, CDIPT, CDK3, CDK6, CERCAM, CFB, CHMP1A, CHURC1-FNTB, CITED2, CMIP, CMTM4, CNBP, COMMD10, COMMD3-BMI1, COPS7A, CREB3L2, CSRP1, CTAG2, CYB5A, CYP2S1, DCAF17, DCAF5, DCN, DCPH1, DCTN5, DDIAS, DDX47, DEFB1, DENND1A, DGCR6L, DHFR2, DIPK1A, DIRAS1, DLD, DNAJB5, DNMT3L, DOK3, DPH2, DUSP3, ECHDC3, ECI1, EGFL8, EIF2A, EIF2AK3, ELAPOR2, EPDR1, EPOR, ERV3-1, EVC, EVPL, EXOC3L4, FAM219B, FAM25A, FBXL18, FBXO2, FBXO28, FKRP, FLVCR1, FNBP1, FOXM1, FRG1, GIPC3, GJB2, GLCCI1, GNG11, GOLGA4, GOLM2, GOLT1B, GPATCH3, GPATCH8, GPC5, GPD2, GPR87, GTF2H3, GTF2H4, H2AC16, H2AC8, H2BC13, H4C15, HAUS7, HEXD, HEXIM2, HIPK2, HMGCL, HMGCS1, HOMEZ, HOXA10, HOXB2, HOXC10, HSPB6, IDI1, IER2, IFI6, IFIT3, IGFBP1, IGFL1, IL6R, INSIG1, ISCA2, ISY1-RAB43, JMJD4, JPT2, JSRP1, KANK2, KAT6A, KIF21A, LDAF1, LEMD2, LEPROT, LIME1, LIMS1, LIMS4, LPP, LSR, LYSET, MAGEA1, MAGEB2, MAIP1, MAMDC2, MANSC1, MAP1B, MAP3K10, MAPK14, MATCAP1, MAVS, MDM4, ME3, MED29, MEGF8, MEST, MGAT1, MICOS10-NBL1, MIEF2, MKRN2, MMP7, MPZL2, MRC2, MRFAP1, MROH6, MRPL30, MRPL34, MRPL49, MT1E, MTURN, MYH10, MYZAP, NBPF15, NCCRP1, NCK2, NDUFA6, NIP7, NMU, NOL12, NOP53, NPY4R, NPY4R2, NR4A2, NXNL2, NXPH4, ODR4, OPTN, OTULINL, P2RY6, P3H4, PCDH1, PDP2, PEDS1-UBE2V1, PELI3, PFN2, PHGDH, PI3, PID1, PILRB, PITPNC1, PKP2, PLEKHB2, PLEKHG2, POLDIP3, POLR1C, PON2, PPAN-P2RY11, PPARA, PPL, PPP1R18, PPP1R3F, PPT1, PRCP, PRDM2, PRKACA, PRKCI, PRNP, PROCR, PROSER1, PRPS2, PRSS23, PRSS53, PTGES3L-AARSD1, PUS1, QTRT1, RAB31, RAB3A, RAB8A, RAB8B, RABGEF1, RAP1GAP2, RASSF5, RAVER1, RBM14, RBMS2, RBP4, RBPJ, RDH10, REPS2, RHBDD1, RNF11, RNF145, RNF185, RNF223, RPL22L1, RPL36A, RPL36A-HNRNPH2, RPL7L1, RPP38, RPUSD1, RSRP1, RUSF1, SAA1, SC5D, SCAMP1, SCRN1, SCYL2, SDC1, SDHD, SECTM1, SEMA3C, SERPINE1, SH3BGRL3, SH3PXD2A, SHPK, SLC16A6, SLC25A28, SLC35F6, SLC43A3, SLC7A2, SMG8, SMPD2, SNRPD2, SNX15, SPINK4, SPNS2, SRGN, SRP9, ST3GAL2, STAC2, STX6, TANGO2, TARDBP, TBC1D10B, TBC1D3H, TBC1D3K, TCF19, TDP2, TEN1, TGFBI, TGM1, TGM2, TICAM1, TICAM2, TIMP2, TMED7-TICAM2, TMEM185A, TMEM250, TMEM265, TMEM39A, TMEM51, TNFSF12, TNFSF12-TNFSF13, TOMM40L, TRAPPC6A, TRIM39-RPP21, TSEN15, TSPAN3, TTPAL, TUBA4A, TXNDC11, TXNDC5, UBE2V1, UBP1, UGT1A6, UPF2, UPK1A, URGCP-MRPS24, YAP1, YES1, YIPF6, ZBTB37, ZDHHC20, ZFP1, ZFP36L1, ZMYND11, ZNF133, ZNF146, ZNF195, ZNF213, ZNF267, ZNF3, ZNF302, ZNF503, ZNF524, ZNF579, ZNF580, ZNF7, ZNF714, ZSCAN2

Column: 41598_2022_Article_6352.nxml--Gene
Caption: heterogeneity, demonstrating that single gene are unlikely to reveal a complete status of KIRC progression**1**  Genes included in prognostic gene signatureANKRD12CYB5AECHDC3MT1EAKT1S1
Genes (5): AKT1S1, ANKRD12, CYB5A, ECHDC3, MT1E

Column: 41598_2022_6352_MOESM2_ESM.xlsx-0_01μM_NNK_vs_0_1_DMSO-Unnamed_2
Caption: genes (163 up-regulated and 226 down-regulated genes) in 0.01 μM NNK-exposed group (Supplementary Table **S1**)  Supplementary Information 2
Genes (335): ABRACL, ACADSB, ACER3, ACSL1, ACTR1A, ADGRG6, AGPAT2, AHCYL1, AHNAK, AK3, AKR1C2, AKT1S1, ALCAM, ALDH1A3, ALDH3A1, AMIGO3, AMMECR1L, ANGPTL4, ANKRD12, ANKRD34A, AP1S3, AP3M2, AP3S2, APC, ARHGEF5, ARL8B, ARPIN-AP3S2, ATP6V0E2, ATP9A, ATXN7, B4GALT7, BCL2L11, BCL2L2-PABPN1, BCL9L, BIVM, BIVM-ERCC5, BLOC1S3, BRD10, BRD3OS, BTBD9, BTN3A2, BUB1B-PAK6, C11orf24, C1QTNF6, C3, C7orf25, CASP7, CBR1, CBR3, CCDC137, CCNB1IP1, CCNT2, CCSAP, CD59, CD68, CDC42SE2, CDCP1, CFB, CHURC1-FNTB, CLDN12, CLINT1, CMTM4, COMMD3-BMI1, COPS7A, COX7A2L, CREBZF, CRK, CSRP1, CYB561D2, CYB5A, DAG1, DCAF17, DCAF5, DCN, DDR1, DDX47, DEFB1, DENND1A, DGCR2, DNAJB5, DNMT3L, DPYSL2, DUSP3, ECHDC3, EEF1A1, EEIG1, EHD2, EIF2A, EIF4A1, ELOA, EMC10, EMG1, EMP1, ENKD1, EPAS1, EPDR1, ERAL1, ERICH2, ESRRA, EVPL, FA2H, FAM110A, FAM47E-STBD1, FBXL17, FBXO2, FMC1-LUC7L2, FNBP1, FSAF1, FZD10, GEN1, GIPC3, GMEB2, GNA11, GNG11, GOLGA4, GOLM1, GOLM2, GPANK1, GPD1L, GPD2, GPR87, GPRC5C, GSKIP, GSTCD, GTF2H3, GTF2H4, GUCD1, H2AC8, H2BC12L, H2BC13, HDAC3, HIPK2, HMGCL, HOMEZ, HOXB2, HOXC10, HYPK, ID2, IDI1, IDNK, IFIT3, IGF2BP3, IGFBP1, IGFBP7, IGFL1, IL6R, IMMT, INO80B, IRX5, ISY1-RAB43, ITPRIPL2, JMJD4, JPT2, JSRP1, KANK2, KCTD20, KEAP1, KIAA1191, KIF3C, LDAF1, LEMD2, LEPROT, LGALS3BP, LHPP, LPCAT1, LPP, LYSET, MAFF, MAGEA1, MAGEB2, MAMDC2, MAN2A1, MANSC1, MAPK14, MAPK4, MAZ, MDM4, ME3, MED29, MGAT1, MICOS10-NBL1, MID1IP1, MLH3, MMP7, MRC2, MROH6, MRPL30, MRPL49, MRPS27, MRTFB, MSI2, MT1E, MTAP, MUC13, MYH10, NAA16, NAPG, NAT14, NCCRP1, NCK2, NDUFA6, NECAP2, NEIL2, NMU, NOTUM, NPY4R, NPY4R2, OPTN, OTULINL, P2RY6, PCGF3, PDGFA, PEDS1-UBE2V1, PEMT, PEX10, PEX2, PEX39, PEX7, PGLS, PGRMC2, PHF23, PHGDH, PIGW, PITPNC1, POLR1B, POLR2M, PPL, PRDM2, PRKACA, PRKAR1A, PRKCI, PRR5, PRSS8, PUDP, PUS1, PUS3, PXK, RAB23, RAB3A, RAB8B, RAVER1, RBAK, RNF166, RNF223, RPL22L1, RPL36A-HNRNPH2, RPP38, RSRP1, RUSF1, S100A13, S100A14, SAA1, SCP2, SDHD, SECTM1, SELENOF, SELENOP, SFMBT2, SH3PXD2A, SHISA5, SLC10A3, SLC25A28, SLC35F6, SLC37A4, SLC39A1, SLC39A4, SLC6A6, SLC7A6, SMG8, SMOX, SMPD2, SNRNP25, SNRPD2, SNURF, SNX15, SPNS2, SRGN, ST6GAL1, STBD1, STMN3, SULT1A2, SUSD2, SUV39H1, SYBU, TBC1D20, TBL1XR1, TCF19, TEN1, TENT5B, TGFA, TGFBR1, TGM1, TGM2, TICAM1, TICAM2, TMED7-TICAM2, TMEM265, TMEM50B, TMPRSS3, TOMM40L, TP53I11, TRAPPC6A, TREX2, TRIM16, TRIM39-RPP21, TSFM, TSN, TSPAN3, TTPAL, TUBA4A, TXNDC5, VEGFC, VMA12, WBP1, WDR20, WWC3, YIPF6, ZC3HAV1L, ZDHHC11, ZDHHC12, ZFAND2A, ZKSCAN1, ZNF213, ZNF260, ZNF3, ZNF302, ZNF324B, ZNF343, ZNF394, ZNF395, ZNF503, ZNF579, ZNF589, ZNF687, ZNF696
